Source: Rummagene, which extracts columns of genes from supplementary tables. Genes are given as human symbols even where the study used another organism, and not in the table's order.

Genes (9): TMEM119, GAS6, P2RY12, PROS1, GAPDH, GPR34, MERTK, C1QA, TREM2
Column: 41598_2022_Article_16896.nxml--Gene
Caption: C1QAGPR34P2RY12TMEM119MERTKChATPROS1GAS6TREM2GAPDH

Paper: PMC9308778
